Gene lists read by software from the paper's tables and supplementary files (Rummagene). Names were converted to human gene symbols, whatever the organism studied; row order is not kept.

Genes (8): CCDC91, FERMT1, IL18RAP, KCNG4, PTPN2, PUS10, TAGAP, VSTM4
Column: pgen.1001283.s004.xlsx-supltable_20100928-Unnamed_1
Caption: a nominal association p-value more significant than 1.0×10−5 in the meta-analysis (Table 1 and **Table S2**)  Complete list of associated markers from meta-analysis.(0.01 MB XLSX)  Click here for additional data file

Paper: PMC3029251
